Source: Rummagene, which extracts columns of genes from supplementary tables. Genes are given as human symbols even where the study used another organism, and not in the table's order.

Genes (8): RASSF10, RASSF2, RASSF3, RASSF4, RASSF6, RASSF7, RASSF8, RASSF9
Column: Table1.docx-0-gene
Caption: Click here for additional data file

Paper: PMC4333862
